Gene lists read by software from the paper's tables and supplementary files (Rummagene). Names were converted to human gene symbols, whatever the organism studied; row order is not kept.

Genes (16): AGRN CFAP74 CSDE1 ELANE FAM50A GRM4 KCNC4 MICAL1 NUP210 PEX10 PFKM PIM1 PLXNA3 RBM15 SMC5 TMEM106C
Column: aav2461_Table_S2.xlsx-Sheet1-Unnamed_2
Caption: Table S2

Paper: PMC6594766
